Gene lists read by software from the paper's tables and supplementary files (Rummagene). Names were converted to human gene symbols, whatever the organism studied; row order is not kept.

Genes (119): FAM171A1 CD200R1 CD33 SIRPA EFCAB11 WDR81 PTCRA PIM1 NRROS CD1E MAL RASGRP4 JAML RNF166 PTGS1 CD1C EXOC3L2 MYO1F HCST LGALS2 SOX10 INPP5D P3H2 DSG3 SH2D5 TSPO BCL11A RUBCNL DPEP2 FAM167B KRT14 ENTPD1 PIK3CD BTK NME8 ESPNL CLEC4A STPG4 CTSH BMP2 RHEX LYL1 GPR55 PARVG MPEG1 QPCT CD1D FXYD5 TBX2 IFI16 ARL4C GPSM3 DSC3 BCL11B TTC7A LAMP3 MCCC2 CLIP2 STMND1 FXYD7 PLCB2 CD300LB RNASE6 HLA-DOA MAF HDGFL1 TC2N LAT2 RASSF5 CSF1R APOBEC3C GAPT PALD1 SGCA PRKCB APOBEC3D NLRP3 ZNF705A RASSF2 IL1R2 GPR183 AMPD2 NLRP1 LY86 POMC SPNS2 CLEC4F GAL3ST4 CD207 WNT16 TIPE2 FGD2 TFEB NCF4 FERMT1 TMCC2 GSTP1 ASGR2 SLC26A9 SNAI3 IL10RA PDLIM2 PTK2B MILR1 CPNE2 CD40 ARHGAP9 LST1 MICALL1 FHL3 PLD4 WAS PRAM1 COTL1 ABI3 IRF8 MFNG GDF7 KIAA1755
Column: 41419_2021_3436_MOESM31_ESM.xlsx-Luminal_B-Ensembl_ID; 41419_2021_3436_MOESM31_ESM.xlsx-Luminal_B-Gene
Caption: a differentially expressed gene in Luminal B subtype tumors of TCGA-BRCA dataset (Data set **10**)  Data Set 10

Genes (1400): KIAA0586 ZNF133 CCDC90B KLHL2 PSMD5 AHI1 NCSTN SMU1 INPP5K STAG2 ANGPT2 SF3A3 RANGRF CPSF6 CCDC25 ATP6V0B ALKBH5 MECR ZNG1E PLAT RAC1 TCEAL4 SGCE PTP4A2 FNIP2 MVB12A AK2 IMPDH1 PTGR1 ARFIP1 MAST4 CPNE3 PHPT1 ABLIM1 FAM13B PABPC4 PHYH TXNDC11 RBBP6 ZNF106 DACH1 CTTN EPC1 KCTD6 LRIF1 MTFR1 TMEM68 PSMG1 DERL2 FKBP8 PGF TBC1D31 PDXDC1 LSP1 BCAT2 PTTG1IP HSPA14 TMEM45A TANK ERCC2 DALRD3 ZNF558 GSN SCIMP MYO6 ENTPD7 TSTD1 ENTREP3 MPC2 DDX39B ASCC2 ARVCF KANSL1 BAZ2A GTF2H2C TXNDC5 APOBEC3G ELN CORO1A TMEM147 PTGES3L-AARSD1 TUBB6 DNM1L NDUFV1 CPEB4 MRPS28 TMEM259 MYB SLC25A23 ZFAND2B ATXN7L1 METTL5 PNPO HLA-DRB1 PRRT3 CNDP2 GAS6 TSPAN15 CCNY ABCD4 DHPS ZNF618 HMGN2 RC3H2 EMSY NOC4L LYST PRPF39 AFG3L2 C2 VSIG10 NOP53 TCTN1 PEX2 IQCE CCDC92 ACADM MTA1 ITGB1BP1 RTN4 SLC29A1 GSK3B ERI3 CD81 VTCN1 RELB UBE3A MFSD1 MAPK8 USP21 CYB561A3 MCRIP2 SMPD4 MOSPD2 TMUB2 GPATCH8 OXCT1 PHLDA3 LUC7L2 TRPM4 MDM4 KLHDC3 RFC1 COL16A1 ANP32A ACOT8 SLC35A2 ATP5MC2 MROH1 EPN1 SYNCRIP SEC11A ZNF219 OCIAD1 MICOS10 CLPTM1L ATP5F1C CEP295 IP6K2 DNAAF2 PAIP1 KIF13A HNRNPD BAG6 BCAP29 ZFAND1 CAST DHRS4 SLC12A8 TRMU MYO9A INPP5J RUNX1 TMEM161A DDX19B GABARAP PHF20 MBIP ARFGEF1 UBE2Q2 SUCLG2 QKI NARF ASPH CTNND1 PTPN18 EOLA2 GAA POGLUT3 SHC1 TRAK1 TMEM25 EXOC7 PMM2 MED17 DDB2 TEX264 AHNAK SLFN5 PPP2R5D ZNF567 PPP2R5A FLNB ZNF250 NIN MFSD6 HCFC1R1 ACBD3 STC2 CD55 DPAGT1 CD164 NSRP1 ANKMY1 CAPN15 FAHD2A SENP5 PIK3IP1 TAPBP SEC22A AP1S2 ORC3 NIT2 CACFD1 TIMM50 USP39 TBL1XR1 B3GALNT1 SLC35A1 NIBAN2 UGP2 STRBP EI24 ATP8B2 NDUFB9 P4HTM DPM2 LCMT1 IRF1 CNIH1 CANT1 PIH1D1 C4A MRI1 NME1-NME2 CHAD ALG9 RNF114 LOXL2 TMEM11 MRTFB EWSR1 TIAM2 LSM4 RABL2A GUF1 EIF4A2 MAPK8IP3 ZNF786 TBCD NT5C3B CSNK2A1 HUWE1 FAAP20 PARD6G CSPP1 RETSAT POGZ ATP5PD TIMM9 PCNP PPIP5K2 CIITA OSBPL8 CD47 SLC50A1 SUMF2 ZNF630 COG3 OSBPL6 LTBP4 MLEC NDRG1 SERPING1 VCAN CLDND1 CNTRL RNF138 HOOK3 SUSD1 ESAM ZNG1F SLC67A1 EEF1AKMT3 BHLHE40 FCGRT SPAG9 SETDB1 SUV39H2 ZNF189 ADPGK IFT20 GYG1 NEK3 PISD CLK1 CD48 MYO15B PON2 BMI1 SCYL3 ANO1 TSLIG3C RTN1 NIPSNAP2 USP25 SUGT1 PPFIBP2 TMEM59 MGLL CANX ANKRD28 ZNF586 RBM14 ANGEL2 ESYT2 TEX2 HYCC1 SNRNP70 RBM6 STT3A LRRFIP1 PPP1CA GGA3 MDH1B SRCIN1 ACAA1 UBE2F LARP4B ATP6AP1 MGAT1 FNDC3B ZNF75A MTCL1 TOP1 EGFLAM HLA-F TBC1D9B SULF2 P4HB MARK3 BANP TATDN3 BCL9L MXD4 ZBTB35 SORBS2 PBX1 AZGP1 ZNF518A RPP40 MELK GPRC5C APC TJP1 OPA1 WASHC1 RPL31 RIPK2 GPC1 OSBPL1A HGF DDX41 S100A14 CDC27 PFKFB2 CLDN12 ATXN1 CNNM2 C19orf47 UBAP2 RTCA WDR27 NUP42 ACTN4 SEPTIN6 SLC45A4 RPS15A BBS2 PPP1R12A KIAA1191 CUX1 IFT140 TMEM248 NPL HDAC7 ST7L ZMYM4 ATG5 MRPS22 AUP1 DNAAF11 ZMYND8 P4HA1 ST3GAL3 UBE2K CPD BUB3 IFT22 IL10RB TAF1D HAX1 KLHL5 DVL1 UBXN11 UGCG INIP PDLIM2 SERPINA1 WRNIP1 HGSNAT PDE5A C5AR1 GOLGA4 MPPE1 MRPS33 THOC3 EPN2 MTARC1 DCTN1 CAP2 TSPAN9 CCDC160 ZNF701 SLC75A1 PSME3IP1 QDPR SLC15A4 ZNF81 MCCC2 TMCO4 ABR SUN1 UPP1 THYN1 SEPHS1 SDCCAG8 CTSB TERF1 IDH2 MRNIP PRMT2 PSMC5 GLIPR1 CCAR1 PPDPF GUCD1 CLCN3 LRRC32 IRF9 GAB1 CAPN13 MACROH2A1 IFI44 TMEM255B STARD5 ATP5F1B RHOT2 CMTR1 THAP6 MATR3 MFN2 ACSL1 ZNF346 CD151 ZNF525 SMUG1 BIRC2 SCG5 DAP3 EP400 SEC24C VWF PI4KA EDEM1 FIBP TMEM101 TSN TCF12 USP53 ACSF2 SIRAL2 SLC39A13 UFD1 CRYZL1 AFTPH PLOD2 VPS13A RAPGEF2 KHDRBS1 ZNF33B GTF2H2 NFE2L1 PIGC CHCHD5 UBE2W MYH10 SCMH1 WNK1 ZEB1 RNF181 NOX4 ARHGEF7 ENAH TAF11 ZDHHC17 SSBP3 CYFIP1 UBE2J2 XPO6 LENG8 ASAH1 SEC31A RNASEH2B PALLD MTPN EIF2B5 IRAK1 CA12 NPRL2 MAGOHB EML2 PRPSAP2 OCIAD2 CEP250 RABGAP1L TMEM260 PKN1 STRIP1 CACNA1D CCDC50 IFI44L GFUS ZNF615 LDLRAD4 ZNF350 SMARCD2 WDR20 GALNT6 HARS2 KDELR2 FLNA OBSL1 NPRL3 NBPF11 SF1 DYNC1I2 RABGEF1 HLA-A YWHAQ PICALM NPIPA5 HAUS4 TACC1 USPL1 SH3BGR ANXA6 AGAP1 INTS14 INTS3 GORASP2 EXOC1 ICMT RARA ARPC2 SLC35A3 CXXC5 CSK TNS2 TGIF1 CARMIL1 ATXN2L APLP2 SLC49A3 RBM5 NDUFB5 XPO1 ZC3H14 STXBP2 DNAJC19 DIAPH2 NBPF10 TRAPPC9 ACADVL TNPO2 EFNA1 RCN1 ABHD11 AMOT DBNL HIBCH THBS3 GASK1B SYNC SPRED2 ZSCAN5A RBM12B STYXL1 SMN1 AUH FCGR3B ZNF638 IFRD1 VPS35L RHOT1 FAM177A1 UMAD1 LTB4R CD44 NFE2L3 SPNS1 LIMCH1 ATP9B SPATA7 SLC35D4 RPUSD1 SRSF6 DLGAP4 M6PR CKLF STRN3 BRD7 HDAC3 PRPF19 ELP2 DBI KARS1 ATOX1 LZTR1 MOSMO ZCCHC8 EIF4G2 FAM222B CALCRL PSPH RPLP0 CSDE1 GTF2H3 ABCE1 ERGIC3 TMEM26 ABI3BP TMX2 PRRX1 MAPT ANAPC10 BUD23 RAB2A FBH1 SLC9B2 YWHAE NBPF26 GAK SLC19A2 FUT8 NPTN UTP4 CDV3 SYNE2 FAM3A NT5C EIF4G1 RHOBTB1 PCGF5 BRD8 DDX59 NOVA1 EEFSEC FAM53C DDR1 PARP8 TARDBP ZNF273 ZNF644 MKS1 RBCK1 SIKE1 HEXA INSIG1 SARAF HLA-DOA RNASET2 SERINC1 GPX4 SHKBP1 NQO1 ZNF680 TASOR2 UNKL ADAM10 METTL6 SNAP23 ACP2 ARPC4 CCSER1 SLC12A9 KAT8 RALGPS2 LMO7 TCF7L2 PFDN5 GOLIM4 SNX19 G6PC3 PHF3 USP33 RAF1 GPBP1L1 AMZ2 COQ9 HNRNPF SIK3 MRPL22 PDHX AP2M1 HK1 FUNDC1 MFGE8 ATG7 FUZ SUMO2 TIMM17B PTPRM SENP7 SYNRG MARK2 ALDOA KCTD20 ARMCX2 ZFP41 CAPZB SGMS1 OSBPL9 ADAM9 QRICH1 MTNAP1 PRMT1 LCORL KLHL12 DST LIMD1 SCAMP3 KDM6A MYL12A IDS CDC42SE1 NDRG3 ARMC8 TRAP1 MAD1L1 B4GALT1 COQ4 NUBP2 SMG7 LGMN OAT TRAPPC2L EPS8L2 CEP170 GUK1 SERPINB6 STK38L NDRG2 PARP6 NCOR1 DHX35 CDK4 HEBP1 MAP4 PECAM1 HNRNPM ZNF761 FTCDNL1 NDUFAF5 ITGB5 CEMIP2 SIDT1 EEIG1 HNRNPR COP1 TPPP3 RPN2 MRPL55 UGDH NAPEPLD MBOAT7 BCL6 ANKRD10 MANBAL RANBP3 SGSM3 SYT12 RND3 ST3GAL4 ADHFE1 MOB1A CIBAR1 METTL9 SYTL2 NARS1 AAAS PXYLP1 FLOT1 GPS2 ZC3H7A PPP1R16A SLC30A6 ODF2L GATA3 AIF1 PRKAR1B RO60 OSBP XRN2 UBXN1 NADK FBXO32 PSMG4 FLI1 MPI NHSL1 MYBBP1A SCAP HGD SUMF1 AFF1 TBC1D15 NDEL1 ACIN1 LTBR ZNF714 NOTCH3 ANTKMT PAPOLA PHKA2 LAS1L DAZAP1 CERS5 NRP1 HYKK VEGFA PSMD3 CMTM3 EPS8 GOLGB1 PSME3 BNIP2 ENTR1 TUBG1 KALRN ZNF83 C14orf93 RAB31 ILK MLPH RNF14 CNOT8 NBPF9 RING1 UBE2B ICA1 RECQL MBNL1 SEC61A2 HOMER3 RCC1L SETD5 MPZL1 NMRAL1 POLDIP3 ST6GALNAC2 CPNE2 STN1 MPND RPS2 UBE2C SPTAN1 LDHA COMMD3 UCP2 MTERF4 UAP1 PABPC1 IKBKB AKR1E2 TLK2 HLA-DPB1 ZNF717 EGLN1 GANAB PIGQ ARHGAP24 DPH7 DCLRE1C EIF6 ATF7IP CACNA2D2 BCCIP MTRFR JMJD7-PLA2G4B PPP4R3B ECPAS ANKRD37 CSTF3 RAD51B SMC2 ARSD PPP6R3 ABCB9 FNBP1 CRK MXD3 RGS14 PMF1 CCNDBP1 AP3D1 ARL3 PML TSPAN4 FARS2 SERPINA5 CRAT ACSS1 ADAT1 ACSL4 RPS24 TRIM8 ATE1 MRPS15 MINDY1 ZNF532 HNRNPH3 PBRM1 MYO9B NAP1L4 RFFL RNF170 CLK4 C5orf63 SPIRE1 ELMO2 ABI1 ACTN1 GIPC1 FYN RAMAC ADCK2 GEMIN2 PARL FAM185A C1orf52 RAB5C C1RL PGAP2 ATP5PO TPD52 BUD31 URI1 PIGT TMEM62 PMVK SEMA3C KIAA1217 ERBB4 KANSL1L PRDM2 CLN3 IDNK TRAF7 TTC6 ARHGEF2 TOP6BL ITPR1 ZSCAN31 SMYD2 UACA RALY HLA-DRB5 NIPA2 AKR7L CCNK SDHAF2 CTDNEP1 JMJD8 CUEDC1 WDR41 ELF1 ZNF74 PODN CCDC91 HBS1L CSTF2 PPP2R1B SLX4IP TRA2A PTBP1 FBRS CENPX INO80E BCL7B KLF10 PRUNE1 GALT MED15 MTMR2 WDR6 RTN3 LAMP1 TYMP TMEM135 DGKA RABEP1 MED16 RHOA FBXW11 CIAO1 MTRR WDR1 RPP14 ARHGAP4 AGA LAMTOR1 RAPGEF4 PSMD13 ARF5 BPTF STX16 CTPS2 SIL1 SUCO DOCK8 ZDHHC16 ADGRG1 MAPK3 CALM3 COL1A1 PER1 ARMC10 PKIB CCT7 BTN3A3 SRP72 TJP2 TCEA1 NELFCD SEPTIN9 SLTM EIF1 ZNF248 CADPS2 MAP3K4 LTAP1 ELOVL5 CCT6A APAF1 DYNLL1 UBL7 PI4KB FOXA1 ERBIN GPCPD1 CCP110 TPGS2 LCLAT1 NTN4 ANXA11 AIG1 ADAM15 RERE GRB10 KLC1 ESR1 VASP RHOBTB2 AP4M1 PLXDC1 PEPD CHPF2 NOL3 ELF4 BSCL2 HDAC2 DNMT3B CYRIB SPAST TMEM144 APTX TM7SF3 PLEKHA7 RAB6A SQOR ZDHHC24 USP18 VPS51 PHF1 IRF3 MAOB COX6C COL12A1 UCK2 FKBP4 BLTP1 PIP4K2C SRCAP CLTC SCUBE2 MCL1 CTBP1 R3HDM4 NSD2 DHRS4L2 SAMD4B EXO1 UFC1 UROS ZBTB24 EPB41L1 CHD1 FMNL3 CDK1 TAF1C DHRS7 YTHDC2 CFL1 NUMB CRTC2 PDHA1 MRPL11 CPNE1 IQCK DNAJB2 RCOR3 GGA2 BZW2 METTL26 SLC25A29 GHRL UBA7 LRCH4 RPS15 DDB1 VTI1B ATP6V1D CSF1 ISOC2 NAPA ARIH2 DCTD VAPB SIRT3 ZNF318 SNX1 PSMD12 EPB41 ATP5MC1 NBPF14 LOXL1 SERINC2 PARD3 FRYL C17orf75 ZNF544 XPOT NBEAL2 ATP6V0D1 TBC1D14 MLH3 CALM2 DHRS1 CNOT6 ZNF426 VRK3 BTF3L4 TRIP4 TPRG1L NPLOC4 MCF2L SCPEP1 PRKACA DEGS1 MRPL43 NTAQ1 AKAP8L ANK3 FAM20C ZNF253 NT5M PEX19 UBAP2L HLA-C IFT80 RPS3A NSUN2 SLC15A3 PRXL2C MRPS31 REXO2 MTDH MTMR14 GPN1 MBNL2 TKFC CCM2 PPP1R26 BLOC1S6 APH1B DUSP6 DDAH2 MBD2 APH1A FBXO9 RBPMS PGLS ATL2 ZNF875 AKAP11 SLC35B3 CYB5R2 MCRS1 UBE2H COL4A5 CCDC125 COXFA4 CTDSP1 SMC1A DLG1 MTARC2 ZNF687 NAP1L1 DIABLO APEH JPT2 BRD10 YBX1 MED4 CNOT12 SLC25A13 POLR2E SIGIRR CPSF7 OS9 N4BP2L1 PLD3 MAP3K7 GPR132 PPP3CA TIMM8B GNPTAB DPP7 NFYC SRPK2 MPV17 RPRD2 PQBP1 LMNTD2 CTSK NBPF1 TYMS RAB18 OGT TRIT1 LARP4 MOB2 SNX16 SPRYD3 CCDC7 MAPK10 CCNC ENTPD6 PCGF6 AP1G2 GLT8D1 KDSR HSF1 LSR RWDD3 TRAM1 TYK2 TCF25 NPEPPS TEX261 ANKLE2 FDFT1 WSB2 BCAR3 PRPF40A NUP58 NAGLU MAP4K2 PLEKHA4 ASB13 NEK10 DECR1 ENOSF1 CDC45 IDI1 RUBCN DLAT SH2D4A SET TMED4 CCT4 DTYMK CDIPT MOK PFN2 SLC66A2 ARFGAP2 PHLDB2 RBMS3 MMAB TP53I3 WAC NAA20 PRKAG1 AKIRIN1 AUTS2 TAGLN2 SLC25A12 TMEM219 TCEAL8 CABYR C11orf58 DCAF8 MCUR1 NBN SMIM14 CACNA1C ARSG FBLN1 RHOC MFF PPOX OSBPL2 LSM14A SPATS2L TTC3 GOLGA2 MRPS25 CHAF1A ADRM1 LEPR CD74 AKAP13 TRDMT1 NONO ZFP64 SLC43A1 PPP4R3A PPHLN1 CUTA RAP1B ME2 CCNI FAM120B XRRA1 KRABD5 SPCS2 SH3BP4 SCRIB MPHOSPH9 SLC44A2 GGH SETD3 ABHD12 CDK5RAP1 UBE2E1 MDM2 NAA60 FADS2 CALM1 MRPL9 ALYREF MYLIP HMGN3 MDH2 SRSF7 GUSB TRMO NADK2 YPEL5 NBPF12 BOD1L1 YTHDC1 MFAP3 C12orf76 MEST SLC9D1 TAX1BP1 UBE3B
Column: 41419_2021_3436_MOESM23_ESM.xlsx-Luminal_A-Ensembl_gene_ID
Caption: of CE events in all four subtypes as compared to IR events. There are **2**  Data Set 2

Genes (1403): SCAMP3 NELFCD ANGEL2 ANK3 SCYL3 TJP1 ADAM15 PSPH ZNG1F GAS6 PSMG4 RNASET2 NMRAL1 ELOVL5 NPEPPS FAM20C MPC2 RAMAC BCAP29 TCEA1 AAAS FUZ DVL1 HGSNAT UBE2B CCNK ZCCHC8 ELF1 WNK1 MRPS25 TIMM8B RCN1 INPP5K MPHOSPH9 POGZ TSN CEP295 CPNE1 EML2 RBBP6 CTTN KCTD6 BMI1 DPH7 LGMN GUSB ZFP41 RAD51B ITPR1 PMF1 NOVA1 CDK1 MRPS28 BCL6 OSBPL9 ATP5MC1 CORO1A C1orf52 ZNF786 MARK2 SLX4IP RTCA RETSAT SLC67A1 MRPS33 VPS51 SMU1 INTS3 DDX39B EDEM1 AUTS2 SUMF2 SPAST CPD APOBEC3G NDUFB5 RUBCN RPRD2 TMUB2 CNTRL PRRX1 GPS2 PCGF5 MBIP BHLHE40 SLC12A8 GNPTAB SLC66A2 LUC7L2 AKAP11 MLPH RTN4 ATL2 SIK3 RBMS3 SLC9B2 TARDBP PTP4A2 TXNDC11 SLC29A1 SERINC1 GUK1 CCAR1 CCNY STXBP2 MDM2 BAG6 IRAK1 SUN1 JMJD7-PLA2G4B ZNF567 LENG8 ITGB1BP1 SRPK2 INIP ATP6V1D SAMD4B ZNF346 MAPK3 OXCT1 COQ9 RPS15 KANSL1L SMC2 ISOC2 EXOC1 PABPC4 PMVK MRPS22 IL10RB OSBP CCSER1 PDXDC1 IDNK RAB18 TBCD PEX2 STK38L LARP4B HEXA METTL26 DNAAF11 CNOT8 TMEM259 HARS2 FMNL3 AFTPH SHC1 TCF12 PHLDA3 SCUBE2 MRPL22 EXO1 MPND SYTL2 PABPC1 LTBP4 FAM13B TMEM255B ZC3H7A KRABD5 PLAT FNIP2 RAP1B ASAH1 RABEP1 MTMR2 FUNDC1 ZBTB24 NTN4 GPC1 PRUNE1 EPB41L1 PNPO MCRIP2 SLC39A13 KALRN PTTG1IP TCF25 CPSF7 YPEL5 CD55 SH3BP4 MACROH2A1 BIRC2 TPRG1L GTF2H2C TAGLN2 TMEM25 UBE2K OSBPL2 CALM2 PKN1 MXD4 ST6GALNAC2 TAPBP PQBP1 MBNL2 MANBAL CDC42SE1 MED4 ANKMY1 TRIT1 USP39 SLC43A1 ENOSF1 CYB561A3 DLGAP4 GGA2 SGCE HOOK3 NOC4L XPOT GLIPR1 PSMD12 PTPN18 USP53 NCSTN POGLUT3 KLF10 MTDH UFD1 TANK SSBP3 NOL3 ADHFE1 ZNF83 PIP4K2C HK1 IRF1 RAB5C MYLIP MKS1 SEC11A EIF6 CIBAR1 MELK SYT12 MAP3K4 TBC1D9B PAIP1 SNX16 ATP5PO LTB4R BCAT2 RPP14 RANBP3 NADK ZNF81 ERI3 ARHGEF7 ZNF518A VWF SRSF6 MYL12A BUB3 TSPAN9 ANKRD10 UBXN11 PIK3IP1 GOLGB1 BSCL2 CACFD1 TBC1D14 PIGC CALCRL AP3D1 CCDC25 ZNF75A RAC1 ACTN1 PIGT PPDPF TACC1 NIN AHI1 PSMD5 ARHGAP4 FAM222B USP25 NDUFB9 ILK OGT SEC61A2 VCAN CCDC125 MTPN SRP72 PRRC2B ZNF615 MBD2 SPRED2 APC ATP6AP1 DNAJC19 GPCPD1 SHKBP1 DCLRE1C RTN3 MBNL1 ATP6V0B HSF1 CRAT ARFGEF1 HAUS4 DHRS4L2 WDR20 THAP6 DACH1 HNRNPR LSR CLTC TTC3 SMPD4 ZNF644 SYNRG CHD1 MRTFB EPN1 EPN2 RAF1 NARS1 SLC35A1 FKBP8 CDK4 BCL9L NUMB LSP1 SUMF1 PTGR1 PPP1R16A ORC3 CLK1 SPATS2L CALM1 KDSR NBPF12 NDRG3 SLTM MYO15B EEIG1 ATP5F1C SLC30A6 C17orf75 UCK2 CCT6A DALRD3 ATG5 HDAC2 GOLIM4 GGH MAGOHB C14orf93 ATP9B ABR TRIP4 AFF1 DDR1 P4HB EGLN1 ANKRD28 CXXC5 LMNTD2 MOB2 CTSB SLFN5 UBE2F ACSS1 ATP5F1B PGF NUP42 NOP53 NBPF14 COX6C PRMT2 SCG5 TBC1D31 PODN ST7L GFUS WASHC1 ZNF717 DEGS1 KLHL5 BLOC1S6 PTPRM VTCN1 SCMH1 IDS ARF5 MRPL55 RC3H2 CSNK2A1 NAPA ATXN1 CANX ALYREF RPUSD1 ZNG1E UGP2 TOP6BL INSIG1 CHCHD5 PSME3IP1 ACADM PLOD2 APTX CTPS2 R3HDM4 TRA2A CSF1 DHPS RHOC LAS1L CIITA INPP5J STT3A GSK3B TRPM4 DPAGT1 PCNP RFFL PKIB SUSD1 IFT140 CCM2 UBE2W FADS2 CEMIP2 TUBB6 AFG3L2 CLPTM1L NUBP2 RPP40 EIF4G2 UACA DLAT ZMYM4 SLC12A9 PFDN5 AMOT NCOR2 NEK3 IRF3 ZNF525 PPP6R3 PISD GRB10 OSBPL1A RELB LRCH4 PBRM1 HMGN2 CD74 M6PR AGA VASP SUCLG2 ICA1 HNRNPM SERPING1 IFT22 DGKA ATE1 HLA-F ARFIP1 PHPT1 OS9 KHDRBS1 OSBPL6 PXYLP1 AMZ2 SENP7 SEPHS1 ZBTB35 BUD23 CACNA2D2 GPRC5C IQCK CHPF2 MYO9B MLH3 CSTF3 LIMCH1 ADAM10 ATF7IP KCTD20 THBS3 SLC25A12 UFC1 EPS8 ATP5PD ALG9 PLXDC1 LARP4 TMEM26 ABHD11 OBSL1 USPL1 PARL TMX2 MAP4 CUX1 ABCD4 CCT4 TMEM101 CYRIB ACAA1 C19orf47 APAF1 ARPC4 NADK2 NAGLU RBM6 COXFA4 FBXO9 UBA7 CAP2 YTHDC1 BANP CTSK EIF4G1 FUT8 RNF138 NBPF9 MAPK8 PHF20 RUNX1 AIF1 BRD7 ENTPD6 MTARC2 ELN CSK WDR1 NBPF1 ANO1 CPSF6 MOK ASB13 SCAP RHOA BTF3L4 ZNF680 TSLIG3C LOXL2 GALNT6 SLC19A2 C5orf63 CENPX DCTN1 PGLS ECPAS FARS2 MFGE8 ACSF2 TBC1D15 SH2D4A TCF7L2 CTDNEP1 TYMP PAPOLA XRN2 ARMC8 RERE FNDC3B LSM4 HLA-DRB1 ATXN7L1 ADRM1 S100A14 STYXL1 SEC24C MVB12A CFL1 PIGQ FYN RNF14 PLEKHA7 WDR6 TMEM248 ENTREP3 DST MLEC SRCIN1 NIPSNAP2 SMC1A RTN1 KANSL1 SGSM3 MRNIP METTL5 PHYH VPS35L UBAP2 NT5C ARMC10 SLC25A29 TMEM161A MDH1B CAPN13 CNDP2 MTA1 GUCD1 ZC3H14 LCORL RAPGEF4 APH1A ZFAND2B ADAM9 MFN2 ARSG ZNF219 ELF4 RO60 SLC44A2 ANP32A CLDND1 AKAP13 CCDC92 ZNF33B EIF1 IP6K2 CEP250 YWHAQ NQO1 MAOB ZNF714 RNF114 BCL7B AUP1 FBH1 XPO1 KDM6A CD81 RARA PRKACA AP1G2 ZNF133 PRKAR1B GTF2H2 TIMM17B ENTR1 RBCK1 NBN SLC35A3 RALGPS2 TNPO2 MED15 GALT HLA-DPB1 EOLA2 QRICH1 LEPR SNX1 RPS15A PPP4R3A DTYMK MYBBP1A MTERF4 GPBP1L1 OCIAD2 PRPF19 TRAK1 SLC25A23 BLTP1 ARMCX2 ARPC2 RAB31 PTBP1 RPS24 TYK2 LRRC32 G6PC3 SEMA3C SERPINB6 MTRR EPB41 RHOBTB1 COG3 FCGR3B SMG7 PALLD ABLIM1 CCNDBP1 FLNB SET CYB5R2 FAM3A PTGES3L-AARSD1 SPCS2 NPRL3 DDX41 B4GALT1 ATXN2L BAZ2A CARMIL1 UMAD1 UBXN1 ABCE1 VEGFA UBL7 CPNE2 CTNND1 AK2 TIMM9 TCEAL4 SLC9D1 P4HTM IDH2 RECQL PFN2 UPP1 SLC49A3 ADPGK BRD8 FAM53C ARVCF PPP4R3B PFKFB2 ZSCAN5A TMED4 ABI1 HYKK OAT NDRG1 ANGPT2 ESAM CUTA DDB1 MDM4 MTMR14 SLC35D4 HUWE1 PI4KA FBRS MINDY1 DCTD OCIAD1 SETD3 MAD1L1 ARSD TAF1C TKFC UCP2 ABI3BP NOTCH3 CA12 TMEM144 ELMO2 ZNF106 BCAR3 PRXL2C PEPD RCOR3 TMEM68 INO80E COL4A5 HMGN3 C2 TAF11 CUEDC1 TMEM59 PRPF39 DCAF8 PHF3 DHRS4 BNIP2 DDB2 CANT1 CCNI PDHX ACTN4 PPOX PSMD13 AKAP8L WSB2 SCPEP1 MAPK8IP3 HYCC1 CDV3 HOMER3 ESR1 MFF RBM5 YTHDC2 GORASP2 SRCAP NDEL1 EPS8L2 DHRS1 DHX35 HAX1 ITGB5 NIBAN2 NFYC GLT8D1 C5AR1 DECR1 DNAAF2 HLA-DOA NDUFV1 PHKA2 SUMO2 TM7SF3 MAP3K7 ANTKMT OSBPL8 UBE2Q2 PARP8 CCDC90B SMUG1 NPLOC4 SH3BGR RABL2A TMEM45A CSPP1 MTCL1 RABGAP1L RPL31 NDRG2 MPPE1 TP53I3 TRAM1 GPATCH8 RNF170 NAA20 NTAQ1 HNRNPF TUBG1 GABARAP SEC22A UBE3B RABGEF1 CDC45 SYNE2 RWDD3 ARIH2 ZNF630 CABYR NARF TMCO4 MAPT TMEM147 KDELR2 HLA-A PRKAG1 MAPK10 HCFC1R1 RHOBTB2 DUSP6 ACSL1 EI24 CMTM3 CRK TRDMT1 TBL1XR1 PPP2R1B SPTAN1 CLCN3 RBM14 CKLF TPGS2 CYFIP1 LOXL1 NSD2 PSMC5 EFNA1 ARHGAP24 SLC15A3 NPIPA5 EIF4A2 DOCK8 DPP7 KAT8 WDR41 FAAP20 CCDC160 FTCDNL1 PPP2R5D EMSY FAM185A GOLGA4 PCGF6 MPZL1 PPP1CA HFE ZNF426 NEK10 SLC45A4 SUCO ASPH TMEM219 WRNIP1 HGD PPP1R12A SETDB1 KARS1 PDLIM2 EEF1AKMT3 QDPR DNM1L RGS14 DIABLO ACBD3 FRYL CRTC2 RHOT2 TMEM62 ZDHHC24 UAP1 SETD5 EGFLAM RPN2 MTFR1 TSPAN4 FLNA ANXA6 GTF2H3 XRRA1 DYNC1I2 LAMP1 RFC1 CHAD GEMIN2 COL16A1 ZNF638 MOSPD2 STN1 NBPF26 PIH1D1 PARP6 SPAG9 EIF2B5 CDIPT POLR2E RIPK2 RPS2 SGMS1 LMO7 NPRL2 LCMT1 ZSCAN31 OPA1 HDAC3 AP2M1 IFI44L MOSMO SLC75A1 TXNDC5 SLC35B3 ZFAND1 GAA CHAF1A JPT2 C1RL UBE3A SMIM14 FLI1 RBPMS C12orf76 NFE2L1 SDCCAG8 CMTR1 C4A SNRNP70 NSUN2 LTBR TAF1D HEBP1 CLN3 FBXO32 PPIP5K2 POLR2J3 FBXW11 ZNF253 SMYD2 SUGT1 TCEAL8 PMM2 DDX19B MAST4 PBX1 DNMT3B KIAA1217 HGF NME1-NME2 NBEAL2 MXD3 ACOT8 CACNA1C KIF13A PI4KB ELP2 TMEM260 MCCC2 MEST IFI44 CDC27 ODF2L MED16 CD164 LSM14A ATP8B2 MTRFR MRPL11 STAG2 GUF1 IRF9 THYN1 NAA60 NCOR1 PPFIBP2 GPR132 AKIRIN1 TRAPPC2L TIMM50 UNKL CDK5RAP1 LTAP1 COL12A1 SERPINA5 UBE2H NAP1L4 SLC25A13 PGAP2 DNAJB2 ACSL4 PML CLDN12 UBE2J2 ERBB4 DAZAP1 TRAP1 HLA-DRB5 GANAB MROH1 ZNF273 PECAM1 GYG1 SEC31A CADPS2 MGAT1 HIBCH SENP5 VTI1B SF3A3 MBOAT7 WDR27 ST3GAL3 SLC35A2 DAP3 MCL1 SPIRE1 CCT7 HBS1L EEFSEC THOC3 NT5C3B ADGRG1 SYNC ZNF248 GATA3 PPP2R5A SPATA7 SIDT1 MMAB ZNF318 TEX261 TERF1 ERGIC3 RNASEH2B STRBP ZNF350 MYB NSRP1 ZNF586 BTN3A3 ATG7 TRMO UBAP2L SIRAL2 TSPAN15 CERS5 MFSD6 BOD1L1 ZDHHC16 C11orf58 HDAC7 TGIF1 DYNLL1 GAB1 MATR3 NBPF10 LDHA PPP1R26 CEP170 DDAH2 ATOX1 MDH2 ZNF687 LZTR1 AZGP1 GOLGA2 RING1 SERPINA1 ARFGAP2 ZNF618 MYO6 TASOR2 RBM12B NBPF11 VSIG10 ZNF558 EXOC7 PER1 CNOT12 NOX4 ENTPD7 DERL2 CACNA1D FAM120B INTS14 MYH10 UGDH MRPL43 TCTN1 USP18 COQ4 SORBS2 REXO2 BBS2 FBLN1 CD44 TRMU TATDN3 HNRNPH3 CD47 CNIH1 XPO6 TYMS FLOT1 FAHD2A ZNF701 NONO RPS3A RAPGEF2 AGAP1 CCDC7 SMN1 FDFT1 MECR FIBP ZNF532 ARL3 ZMYND8 PSMG1 UBE2E1 KLHL12 SLC50A1 MRPS15 UTP4 PEX19 ANAPC10 DIAPH2 CCNC STARD5 ZNF250 TNS2 ME2 VRK3 NIPA2 NPL HLA-C ICMT ASCC2 AHNAK QKI AKR7L LIMD1 PON2 GAK KIAA1191 RNF181 LRRFIP1 LRIF1 IFRD1 SPRYD3 MTARC1 ADAT1 CLK4 NT5M ALDOA PRRT3 PHF1 ACIN1 IMPDH1 ACP2 VPS13A IFT20 CD151 IDI1 BZW2 B3GALNT1 UGCG MYO9A ZNF875 CNOT6 CAPZB MAP4K2 YWHAE STX16 STC2 CTBP1 TMEM135 MOB1A WAC GGA3 GPX4 FCGR2C NDUFAF5 NPTN SUV39H2 PRPF40A NRP1 ERBIN STRIP1 SIRT3 NFE2L3 TPD52 DLG1 CCP110 COMMD3 GASK1B TEX264 BCCIP TTC6 RCC1L TEX2 EP400 SIL1 USP33 PHLDB2 SNX19 SMARCD2 SF1 YBX1 AP4M1 BUD31 MCUR1 HSPA14 KLHL2 MGLL UBE2C MFAP3 DHRS7 ATP5MC2 RHOT1 FKBP4 PSMD3 RND3 GSN CSDE1 NAPEPLD PICALM MCF2L SNAP23 LAMTOR1 MRPL9 ST3GAL4 ATP6V0D1 TPPP3 ZDHHC17 PARD3 TRAPPC9 ALKBH5 PDE5A IQCE SCRIB KLC1 CAPN15 TSTD1 APEH PRDM2 ZEB1 AIG1 APH1B AKR1E2 DBNL GPN1 DPM2 N4BP2L1 TMEM11 PSME3 ADCK2 ZNF189 GIPC1 PLEKHA4 FAM177A1 ANXA11 DBI ACADVL UROS URI1 MPV17 BPTF PRPSAP2 NAP1L1 COP1 RPLP0 KLHDC3 SLC15A4 VAPB CRYZL1 FNBP1 RANGRF CCDC91 KIAA0586 RAB2A MPI ZNF544 SARAF ENAH SERINC2 P4HA1 JMJD8 ANKLE2 CSTF2 SRSF7 LDLRAD4 PARD6G LCLAT1 POLDIP3 IKBKB NHSL1 CPEB4 SCIMP MARK3 RALY MED17 NIT2 ERCC2 METTL6 TRAF7 FCGRT CAST ANKRD37 AUH CTDSP1 SULF2 TLK2 ZNF74 MICOS10 CD48 SIKE1 SIGIRR CIAO1 SPNS1 EWSR1 MCRS1 PDHA1 PLD3 BRD10 EPC1 TOP1 MTNAP1 ZFP64 METTL9 TIAM2 APLP2 DDX59 GHRL MFSD1 TJP2 CNNM2 PPHLN1 ESYT2 SYNCRIP USP21 SDHAF2 HNRNPD IFT80 FOXA1 COL1A1 PPP3CA ZNF761 ABHD12 TRIM8 LYST ARHGEF2 RAB6A PRMT1 AP1S2 ABCB9 STRN3 CPNE3 CALM3 MRI1 MRPS31 CCDC50 SQOR NUP58 TAX1BP1
Column: 41419_2021_3436_MOESM23_ESM.xlsx-Luminal_A-Gene
Caption: of CE events in all four subtypes as compared to IR events. There are **2**  Data Set 2

Paper: PMC7876150 (part 1 of 4)
